Paper: PMC2225391
Source: Rummagene, which extracts columns of genes from supplementary tables. Genes are given as human symbols even where the study used another organism, and not in the table's order.

Column: 1749-799X-2-25.nxml--Unnamed_0
Caption: formed the basis for factor analysis. This technique elucidated four orthogonal factors that explained 7**3**  Rotated component matrix with four factors V1-V4D7D6D5D9D8D3D4D1D2
Genes (6): ACKR2, CENPX, DIO2, DIO3, MAB21L3, UBA7
